Source: Rummagene, which extracts columns of genes from supplementary tables. Genes are given as human symbols even where the study used another organism, and not in the table's order.

Genes (10): BUB1, BUB1B, CCNA2, CCNB1, CCNB2, CDC20, CDK1, DLGAP5, KIF11, TOP2A
Column: medi-103-e39862.nxml-Table_4-Gene_symbol

Paper: PMC11441908
